Paper: PMC8862420
Source: Rummagene, which extracts columns of genes from supplementary tables. Genes are given as human symbols even where the study used another organism, and not in the table's order.

Column: ACN3-9-193-s001.docx-0-Gene
Caption: + non‐cryptogenic CP was 23% (10/44). See Table 4 (additional phenotypic details in Table **S1**)  Table S1 . Additional phonotypic details of patients in the cohort with pathogenic/likely pathogenic variants in different genes, as well as expected phenotype of those disorders. Table S2. Variants requiring ongoing evaluation, along with information about the patients harboring the variants. Table S3. Variants in candidate genes identified in this cohort, along with information about the patients harboring the variant  Click here for additional data file
Genes (13): ACADM, ADAT3, ATL1, COL4A1, ECHS1, GNAO1, PDHX, POLR2A, SATB2, SLC16A2, SPAST, THOC2, ZMYM2

Column: ACN3-9-193-s001.docx-1-Gene
Genes (9): ALG1, AP4E1, CAMTA1, FARS2, ITPR1, PAK3, SHROOM4, SYNE1, WWOX
